Paper: PMC8335898 (part 2 of 4)
Gene lists read by software from the paper's tables and supplementary files (Rummagene). Names were converted to human gene symbols, whatever the organism studied; row order is not kept.

Column: 12864_2021_7904_MOESM2_ESM.xlsx-Fts1-Unnamed_12
Caption: change| ≥ 2 and P < 0.00001 in Fts were identified (Fig. 2B, Table **S2-1**)  Additional file 2: Table S2-1. Methylated RNA sites on mRNAs in fresh and frozen-thawed sperm
Genes (218): HSPD1, JADE2, TPT1, GTF3C3, MAZ, SMAP2, ENTPD1, DNAJB1, TRMT10A, CFAP70, NCOA2, HMGN2, ADGRA3, WNK1, CTTNBP2, POLR1C, HACD4, MDH2, XDH, FSHB, DRC11L, PPP1R21, TUBA1A, GATM, KLRK1, PTK2, MTERF1, WLS, RPL22, NKAIN3, CFDP1, ASIC1, SLC1A1, JADE1, CHD1, KCNIP1, PDLIM5, ADGRE1, GTF3A, PAPPA, RXFP1, SLC5A9, PPP1R12A, RTN4R, DDOST, CENPC, KISS1R, KLF9, ADGRG5, ARHGEF2, CFAP97, SLC9A5, NDC1, SLC5A1, NR5A1, ERO1B, SRSF6, MTERF2, CCDC179, SCAF8, SGMS1, CFAP45, MSRB1, MINK1, LTA, FOXO3, ABCC12, MEST, GCN1, PAG1, SAT1, ADGRL1, DYNLL1, CEP83, NR1I2, PPP4R3B, MKI67, NEMF, CHUK, CPQ, SRSF4, SLC2A2, RAB1B, TENM4, VCAN, TNK2, MPG, KLHL42, ZBED6, FOXN3, OTULIN, TLR6, LAT2, SCAF11, TEK, CD247, CD80, TWIST1, SARAF, FABP3, FXYD1, TLN1, TMEM233, LMNTD1, LY86, MYH14, PRMT9, RAD21, IFIH1, UNC5B, ERC1, CLIP3, CD70, SMARCA4, MMUT, TMSB4X, MAGI1, PBRM1, ABCG2, CEP162, SEC62, UIMC1, COPG1, MLC1, HACD3, GATB, SLF1, AP5M1, PIK3CG, KDM7A, GDF11, NPSR1, CFTR, NOC3L, NOS1, PDE5A, MSS51, AIMP1, MRPL58, TNFSF12, GALNT16, PRRC2C, ENPP2, ESR1, ADGRA2, CFAP36, GPANK1, GRIK2, PTBP1, SON, NR6A1, SMAD4, DDR1, KMT2E, DNAJC3, RIC1, ZBTB18, NAF1, TRA2B, FFAR2, RPS4X, ADGRL2, NTNG2, ATF6B, MCM7, RTL1, SMAD1, KAT7, DNAJC5B, ANXA1, ABCC8, NADK2, ADCY8, BRD2, KIFBP, CRAMP1, BOD1L1, DECR1, CFAP58, EWSR1, LIMA1, NREP, DDX4, SHTN1, PPP4R3A, VARS1, GFPT1, KAT6B, ATOH1, WAPL, FAM110D, PDCD1LG2, MPC2, DLD, NCOA3, THY1, AMBP, CMTR1, CERS3, SLC9B2, SLC17A4, RPN2, SUN5, PLCZ1, METTL16, RAD51B, PROP1, ABHD16A, MAT2A, FASTKD4, NR0B2, BMAL1, IDH1, BPIFB2, TIMP3, HS3ST6, SAXO2, USP7

Column: 12864_2021_7904_MOESM2_ESM.xlsx-Fts2-Unnamed_12
Caption: change| ≥ 2 and P < 0.00001 in Fts were identified (Fig. 2B, Table **S2-1**)  Additional file 2: Table S2-1. Methylated RNA sites on mRNAs in fresh and frozen-thawed sperm
Genes (252): RTN4R, CEP126, FOXN3, KLRK1, PPP4R3A, NOC3L, NKAIN3, PBRM1, GTF3C3, VCAN, TRA2B, CFDP1, PDE5A, GTF3A, SPI1, NR5A1, CHUK, UIMC1, DDX3Y, PLEKHD1, FITM1, HMGN2, ADAM2, CCDC179, PPP1R21, MCM7, RPL22, ABHD16A, MINK1, MEST, XCL1, KCNIP1, FAM110D, TRHDE, ESR1, GAPDH, TUBA1A, SARAF, PRRT2, CFAP70, ADGRG5, IL7R, ATOH1, BLOC1S6, COPG1, FOXO3, TNFSF11, SMARCA5, ADCY8, MRPL58, LPAR3, BECN1, ANXA1, SHTN1, SLC9A5, UNC5B, POLR2I, MAZ, MYH14, KDM7A, TMEM233, KLF7, MMUT, RIC1, ADGRF3, ERO1B, HSPD1, ZRANB2, MPC1, SMARCA4, EIF4G1, PRRC2C, LIMA1, KAT6B, CHD1, TPT1, PPP1R12A, TEK, SMAD4, TNK2, MMP14, BMAL1, ERC1, COPS5, NR6A1, DNAJC5B, CLIP3, ATP2A1, KLF9, MAGI1, FABP3, TRAFD1, TENM4, DYNLL1, CFAP97, DNAJB1, TNFSF12, PROP1, OPRM1, SPEF2, ZSCAN26, DNAJC3, WAPL, SGMS1, DECR1, CEP295, HACD4, EMC9, CRAMP1, XDH, AIMP1, SRGAP2, ADGRA2, SRSF6, PPP4R3B, TLN1, MOB4, PTPN1, JADE1, ZBTB18, GDF11, ABCC12, ADGRA3, ADGRG1, LY86, FXYD1, NR1H2, ADGRD2, TFIP11, PLCZ1, AKT2, CPQ, ANGPT1, GFPT1, ABCC8, NOD1, PTBP1, USP7, PSMC5, CEP83, PIK3CG, APTX, TEAD4, LAMP1, CCAR2, DRC11L, SLC9B2, GPANK1, ENPP2, ITGA2, ACLY, SORBS3, SON, METTL16, ARHGEF2, SLC11A1, TENM2, KMT2E, ADAM17, SLC1A1, BRD2, CFAP45, CERS3, GALNT18, SLC45A2, DDX4, ANKEF1, PAG1, C4A, VARS1, DAPK3, BOD1L1, GATM, AGO2, AMBP, LAT2, PTBP2, FFAR2, EWSR1, PLIN1, ADGRL1, MSS51, GATB, SCAF11, TWIST1, PRMT9, OASL, CAMSAP2, DHX58, SRSF5, CENPU, SLC2A2, RPN2, SEC62, RTL1, PLIN5, NTNG2, NADK2, DCPS, SAT1, PTK2, RAB1B, CEP162, GSE1, NDC1, NOS1, SUN5, KIZ, PTGIS, SNRPA, MMP2, GALNT16, POU2F1, MDH2, NME8, LTA, NR1I2, KCNB1, CFAP57, SFTPC, ADGRL2, MTERF2, GRIK2, ABCG2, ADGRG3, WNK1, SLC25A27, DDOST, RXFP1, ENTPD1, TGFBR1, ZBED6, MSRB1, SRSF4, CIPC, OTULIN, RLN3, SMAP2, PGLYRP1, CENPC, RPS4X, CCT3, KAT7, TRMT10A, NCOA2, NCOA3, SCAF8, NPSR1, TMPRSS15, TMSB4X, KIFBP, LMNTD1

Column: 12864_2021_7904_MOESM2_ESM.xlsx-Fts3-Unnamed_12
Caption: change| ≥ 2 and P < 0.00001 in Fts were identified (Fig. 2B, Table **S2-1**)  Additional file 2: Table S2-1. Methylated RNA sites on mRNAs in fresh and frozen-thawed sperm
Genes (266): GDF11, TNK2, CFDP1, SPEF2, TRIM77, ADGRD2, FFAR2, RXFP2, NTNG2, DDR1, STK11, NDC1, PDE5A, ZBED6, ADGRL4, USP7, NADK2, OPRM1, ANGPT1, PLCZ1, CLEC5A, ATP2B4, RAB29, OTULIN, NCOA3, SLC2A4, MYH14, FATE1, CRAMP1, PRRC2C, TUBA1A, CACNB1, CD70, BRD2, TRMT10A, KAT7, TFB1M, ANKEF1, ACVR2A, PTK2, GRIK2, PSMB8, EIF4G1, BOD1L1, BAK1, GFPT1, ZSCAN26, GALNT18, CHD1, CFAP57, AIMP1, PLEKHD1, TIMP4, DNAJC5B, SYCE3, SLA, KAT6B, LAT2, CEP162, FBXO32, EDNRB, KIFBP, METTL16, RAB1B, CD209, PTPN1, GALNT16, SMARCA4, RAD21, SEC62, CPQ, LIPG, RIC1, KISS1R, RAD51B, GTF3C3, SORBS3, MEST, AGO2, KMT2E, CENPC, COPG1, FOXO3, GATB, HSPD1, BAMBI, SLC44A2, SUN5, PDLIM5, GAPDH, KDM7A, TXNRD1, SLC25A27, ADCY8, CMTR1, ITGA2, SRSF4, TEK, KIZ, VARS1, DNAJB1, CHUK, ZBTB18, DDX4, SRSF6, LAMP1, VIPAS39, TENM2, PTBP3, CFAP36, SLC9B2, ACLY, CEP41, TRAFD1, NEMF, SLC9A1, PPP1R12A, SARAF, DRC11L, WAPL, POU2F1, PPP4R3A, SLC9A4, SLC35G1, ENTPD1, RTL1, RFC4, CERS3, CFAP97, PTBP1, EWSR1, SHTN1, TIMP1, DCSTAMP, NR1I2, PCK2, ANXA1, GSE1, DCPS, OXCT1, RPL22, ENPP2, CCDC179, ADGRG5, SLC38A2, LMNTD1, NKAIN3, DECR1, TMSB4X, SCAF11, PROP1, CENPI, DNAJC3, MAP3K19, ABCG2, UNC5B, ADGRE1, NOS1, WNK1, SMAD4, HS3ST6, CD80, SAT1, NREP, IFIH1, LGTN, HMGN2, MFSD6, PDCD1LG2, MEOX2, DAPK3, DHX16, FAM110D, RPS4X, XDH, BLTP3A, LTA, ADGRF3, B3GLCT, CEP295, CCN2, RXFP1, DDOST, ERO1B, DYNLL1, ERC1, MAP3K5, BDKRB1, SLC5A9, FABP3, TRA2B, SLC1A4, BEST1, OGT, ATOH1, PLIN3, FXYD1, SCAF8, FITM1, ADAM2, NCOA2, PRMT9, GNRH1, ABCC12, CAMSAP2, TENM4, PTGIS, CFAP45, SLC9A5, CFAP70, ESRRA, PLIN5, ABHD16A, CEP83, JADE1, MAGI1, IDH1, ESR1, CLIP3, UNC45B, FUNDC2, SGMS1, MTERF2, VCAN, ABCC8, CALCR, IGF2R, IL17F, WLS, NR6A1, GTF3A, DLD, CFAP58, MINK1, ITGB1, SON, ARHGEF2, MRPL58, MB21D2, UIMC1, ADGRL1, SMARCA5, MOB4, BMAL1, MCM7, KLRK1, TPT1, NR5A1, TWIST1, PBRM1, DHX58, ZRANB2, TMEM233, POLR1C, LIMA1, SLC1A1, SRGAP2, DDX3Y, PPP4R3B, NPSR1, TFIP11, CFTR, APTX, TLN1, RPN2, TNFSF12

Column: 12864_2021_7904_MOESM3_ESM.xlsx-up_Fts_vs_Fs-Unnamed_7
Caption: ≥ 2 and P < 0.00001 in Fts were identified (Fig. 2B, Table S2-1, **S2-2**)  Additional file 3: Table S2-2. Differentially methylated sites on mRNAs
Genes (1218): MCM3AP, TENT5A, UBE2V1, PATJ, APBB3, CDKL2, PTPN4, GOLGA5, FAM120A, ITPRIP, MYO1B, RPL27, CLDND1, ARFGEF1, TCF3, PUM2, AGFG1, EIF4G3, TFAM, AFF1, TRIM27, BICD1, CHCHD6, SMPDL3A, TTLL7, HYPK, PABPC1, TRRAP, FHOD3, IRS1, SPATA7, LRATD2, THNSL1, GARIN4, GIGYF2, GNB2, TGFBR1, ZNF513, LSM14A, THOC2, ESCO1, MAST4, FAM185A, CDO1, CSPG5, EME1, SLC12A4, LARP1B, FEM1C, GOLGB1, NCOA1, PDLIM5, PRKACB, GEMIN5, RPL6, USP8, SH2D5, DNAH5, SMAD5, SERP1, EPS8, TESK2, STOML3, LRBA, FAM107A, MARS2, ASCC2, S100A10, ERMARD, ARHGAP32, ZNF148, CCN1, PRRC2C, STXBP5L, PRSS54, DNAH9, EDC3, ANAPC1, ABHD11, SEMA6B, CHD9, ZNF227, PDPK1, USP9X, MID2, IPMK, E2F4, CCT8L2, APBB2, PHF23, LARP1, SCN1B, CDKL5, ATE1, HERC1, CLK2, NTNG1, USP25, OAS2, PRPH2, BRD2, SDC3, ASTN2, CCSER2, SCML2, STRBP, C3orf70, NCOA4, ATG16L1, DKKL1, DPY19L1, CTDSPL2, NIN, NFATC3, B4GAT1, NUDT16L1, GBF1, BCAR1, UBALD2, PDE7B, LPIN3, DMRTA1, USP45, ZSCAN31, PEX11A, EPG5, AAR2, TMEM164, ZFC3H1, KPNA5, H1-10, KLHL32, SYNE2, EXO5, PTP4A1, TET2, HNRNPK, TEX10, KLHDC2, KAT6B, GIT1, FBXO11, THPO, SKP1, BRINP3, RABGAP1L, ACKR4, GRK3, EIF4E3, DSP, MGP, SKI, ATF7IP, DEFB128, DCAF1, HMGCS1, NXNL1, USP10, KIF5B, STAT5A, PCSK7, CARF, VCPIP1, ELF5, ARFGAP3, SLC75A1, INO80D, RRP1B, PKM, SON, DYNC2I1, PRKD1, PIGR, POLR2G, PUS7, HIP1R, UBFD1, SLC9A2, ZBTB16, NDUFB10, FNDC3A, FAM149A, ADGRB1, NDUFS1, MATCAP2, ZNF652, RAB7A, PRRC2B, AGO3, LPCAT1, PIAS2, HOXB6, GNE, CABLES2, UEVLD, KCMF1, RNF19A, ANKRD17, STK17B, AFF4, BTBD2, PLCG2, MGAM2, ABCA13, MED1, PAIP2, PABPN1, KDM6B, GLRB, MEX3C, GOLGA4, IL1R2, ADNP2, APOBEC3B, MFAP5, SAMD12, CFL1, CRISP2, NUP42, ABL2, COG6, STXBP2, PPP1R3B, TBX2, MED14, YY1, GDE1, PUF60, SYT9, INPPL1, RP9, HAPSTR1, MGA, ZNF205, GRIK1, ORAI2, SETD2, MED13, TNRC6C, SLC52A3, RABEP1, CAGE1, HS1BP3, OTUD7A, MCL1, SWAP70, SAV1, WDR35, BCDIN3D, BBX, HIF1A, RDX, CSMD3, PDCL3, ZNF25, SEC16A, SGMS1, AP1M2, RPSA, MEAF6, DDX3Y, SCN7A, ZFYVE1, MRPL44, SUMO1, RORA, CRY2, RBM15, DIPK1A, RNF2, MOSPD1, EHBP1, ZNF518B, RNF216, TMEM97, POLQ, SLC25A28, AOAH, CABIN1, TAX1BP1, TEX14, EIF4E, TJP1, KEAP1, SNTB1, CBL, JMY, UBE2V2, MAML3, YLPM1, ABHD2, SPTBN2, ZMYM2, ATL1, NUP98, GLA, NUFIP2, PTPN3, LPP, KCNMA1, BCR, VLDLR, TBC1D10B, CNTN1, CAB39L, NPEPPS, SLC22A1, DENND2D, MCCC2, FHAD1, KXD1, PARK7, CCDC142, LAMTOR3, HELQ, SAMHD1, FNBP4, SORD, TIMM9, ADGRV1, OR5AP2, CACUL1, QSER1, OGA, MTA2, ELAVL1, ABR, CA5B, ZNF384, NFE2L2, SCOC, PGGHG, RRAGC, GLTPD2, KMT2E, TRPM7, NOL11, CLPX, GRAMD2B, PTBP3, MSH6, SECISBP2L, PIP4K2B, ZRANB1, AKAP4, UBQLN1, TUT7, REV3L, PDZD9, RESF1, PTN, KDM4C, FOCAD, FKBP5, SOX5, NSD1, DNER, DDX3X, HELZ, SIMC1, DLG5, TMLHE, LCP1, SREBF2, MACROH2A1, TBC1D7, EFCAB14, MEF2C, CREM, KIF15, CRYAB, MTUS1, GNAI2, MGAT3, WNK1, SAP130, SCD, P2RY11, PDE4A, PCNX4, GLIS3, CUL3, HBP1, RAD21, SLMAP, PIAS4, WDR7, ABCA3, ZNF217, DHCR7, SH3GL2, PPP4R3B, MBTD1, ADD3, ELOA, ASH1L, MIS12, ARL4A, CMTM4, APAF1, ARIH1, FASN, ARL2BP, TSTD2, C2orf42, PMEPA1, DDI2, USP44, TBC1D1, FADS3, DDX60, COPS5, LCA5, INHBB, RAB11A, MFN1, BZW1, CWC25, ADA, PLVAP, AUTS2, PLOD1, IPO7, NMT1, FKBP4, BCCIP, LHX1, NPTN, SEPTIN9, UAP1L1, PIN4, TEAD1, PCIF1, STAU1, LGALS3, PSD, MAP3K1, TIRAP, FGF2, PLEKHF1, TSGA10, LIMCH1, ENSA, SPEN, CASC3, CABS1, ALG8, CCDC28A, RBBP6, SHCBP1L, ZNF12, DBN1, PRKAR2A, SPATA6, HAGH, ST18, REST, LASP1, TAPT1, SEC24A, FMO2, PIGC, DMXL1, PRR32, MAU2, PPM1H, C18orf54, PLEKHS1, ABHD1, SEC13, ZC3H7B, IFIT2, ENPP4, ZNF512B, ANKIB1, PCDHB6, EPHX3, GTF2A1, UBA1, PIK3R4, AFG2A, MYLK3, PPIP5K2, ST8SIA2, RRAGA, CIRBP, HNRNPR, ZBBX, THRB, VPS35, ZMAT3, KPNB1, DNAJB4, EIF2S2, TMEM63A, METTL14, FCHSD2, CTTN, APTX, TOMM70, TSEN34, PDCD4, CARD6, PRKCE, HECTD1, GALNTL5, SATB1, DNAJA1, C1orf141, ATXN1, TPPP, LARP4B, SSH2, ZNF407, DENND2A, PLPPR5, ANKMY2, TMEM260, SREK1, SPECC1, ERCC6, CYP27A1, DUSP22, OSBPL8, SYT16, ATRN, GRM3, INVS, HDAC1, ADAMTS6, CARMIL1, CDH10, SRRM1, SRSF9, DGKB, GPR31, TRAM1, ERCC5, ZFYVE16, ACLY, EIF3L, ELOVL6, NUDCD3, PTP4A2, ABI2, VTI1B, IL33R, SLC7A6OS, GPC4, VWCE, RAB1A, NUTM1, OR2C1, CETN2, GRIN2C, NINL, AASDHPPT, USP15, RUNX1, SFTPD, PIGS, ZNF704, STT3B, CAVIN1, RNF11, TCF12, ARID4B, C1orf21, BLTP3A, ZNF536, CNOT1, EHHADH, PCCB, CAMSAP2, SYAP1, CCDC66, ZNF629, ZFHX4, ATP5PF, AKAP17A, PTPRJ, GSN, VPS52, INTU, NF2, NUDT9, GLIS2, YTHDF2, GPANK1, COPA, GORAB, CST11, PLEKHM2, SMARCB1, AICDA, SSH1, ZNHIT2, KCNH4, SLC17A6, CASKIN2, DDX17, ATG4D, GLIPR2, NEK4, LIN9, RAB27A, TRIM4, ZNF507, CAB39, RBM33, KLK10, CCDC40, NABP2, NLGN1, AP4E1, TEX50, CEP68, IRF2BP2, ADAMTS5, ZFR, RPAP2, EDDM3B, GON7, ABO, TYSND1, FOXO3, HMBOX1, NAPG, CDC42EP4, ANKRD39, SAFB, NCALD, YIPF6, PRDM11, FBXW11, FNDC3B, TOPBP1, ACOT12, HECTD4, HNRNPA2B1, ZNF821, SHROOM2, CAPZB, RXFP1, PACSIN2, GGH, RRP12, MRPL4, ELAVL3, PRKD3, GPR19, CCND1, KIAA1328, SH3BGRL2, SP2, RTF1, RPS6KC1, NOL8, STOX2, TNRC18, ARHGAP30, CSPG4, RER1, EPS15, FAM120C, VAT1, YEATS2, JADE2, BMS1, DCAF11, PWWP3B, GNL2, PCM1, SND1, ST3GAL6, BAZ1B, NFYC, PARP6, WIPF2, CLIC6, USP28, SHE, HMGN2, SLC7A2, CLCN7, ZNF750, NCOA2, VDAC3, EIF2AK1, C11orf58, PICALM, PTPN11, KIF13A, ITGA2B, HNRNPU, HOXB8, MRPS6, NACC2, GLYR1, GPATCH2L, FYCO1, ACTR2, VCF1, BMP2K, AP1S3, HMBS, SLC16A1, EDEM3, LCA5L, AHNAK, CHUK, PHF20L1, BTNL9, LRRC75A, CDC42SE1, CYBRD1, SETD5, ACP1, TRIM36, CXXC1, ODC1, RDH16, HOXB9, SPATA45, UBE2D3, SMAP1, VIPR1, NOL4L, SCIMP, ANKRD28, PNPLA1, PALS1, REL, CCDC6, USP53, MIDEAS, DNTTIP2, APC, RPS17, MRS2, PQBP1, SLC27A6, HIPK3, SLC39A8, LIPI, QRICH1, TAB3, MPHOSPH9, NKTR, NCAPG, TAS1R2, TMEM106B, SYNRG, ACSS1, EFNA1, BBS2, ARHGAP27, MRPL40, RB1, DDX6, PEX6, GATA2, DARS2, IGFBPL1, FCF1, SUCO, PLPPR1, RALBP1, PRPF3, LATS2, GMFG, AP3B1, SPRED1, ZNF37A, DZIP1L, EREG, TTL, ARF4, CIAO1, ARCN1, GSTCD, NADK2, CHD6, ARPC3, TXNDC12, FAT1, ELL2, INTS11, GRIK4, NRIP3, MED13L, ZNF800, VPS13D, TBX3, PHLDA1, HIF1AN, USP1, AHCYL1, CUL5, PNP, IWS1, CLASP1, MAG, SAMD8, CTNNA1, TRIM55, CPSF3, SVEP1, AFF2, AKAP9, HIVEP2, PARVG, GAREM1, FASTKD3, ARID1A, MORC2, CCNA1, HOXD3, MAP3K4, GORASP2, UNC13B, MAGED1, BCL2L1, DICER1, TTLL5, POLR1D, FBF1, SIN3A, EIF4G1, RPS26, DHRS1, PHF14, COX7B, ELOVL1, MDC1, SMIM14, RAB29, IKZF2, KRT8, RNASE12, TRIM37, MAPK8IP3, HMG20B, GPD2, ABL1, ZC3H11A, RAE1, GK2, PLAAT3, TBC1D8, AKIP1, SPAG17, LYST, SMAD4, AKAP10, CIZ1, MAT2B, PDIK1L, NMRAL1, PREPL, DDIT4L, PRIMA1, EVPL, IL34, TTC3, ARHGAP12, HLCS, BSN, CEP164, CTSV, ITGB8, TRIP12, LONP2, ARFGAP2, MYBBP1A, SRPK2, TULP4, STK24, INTS7, ANO8, GAD2, ZBTB40, ZKSCAN1, NIPBL, TNRC6B, NEK1, KIF1B, RAI1, MAPK6, SHROOM3, TMEM175, DMD, RAC1, B4GALNT3, BDP1, PRDM13, VEZF1, ABCC1, RNF149, COQ10B, FUT8, TRIR, CALCRL, SMARCA2, UHRF1, FAM89A, HIPK1, SAMD4A, SOCS7, PKN2, TAOK1, BRPF1, KLF5, HSF2, FN1, HMGB4, OS9, CCPG1, SUPT20H, CEP295, ACBD3, KRT7, ARHGDIA, RC3H1, ECHDC1, ZFP90, EFNB2, GOLPH3L, CRACDL, NUDT2, AP2S1, NUCLEOLIN, GIPC2, TCP11L1, PIK3R1, GRPR, FBXL3, ZKSCAN8, SPTBN1, LATS1, SUGP1, SFMBT1, NHLRC2, FSIP2, CFAP97, WBP1L, ZNF572, ATXN7L3B, PLCB1, CDC42SE2, UBP1, BSPRY, ABCG2, COMMD6, ANKS4B, DPP8, ABCF1, PANK3, BNIP5, MYNN, SPDYA, BORA, CNPY3, HCFC1, EXOC5, RTTN, NAA30, FLOT1, MECOM, ARL14EP, ATP9A, MYEF2, MRPL47, BCAR3, EHF, PPIB, MUC15, AGL, PRMT9, BPTF, TCF20, SNCAIP, LNX2, PLXNC1, ALDH5A1, SKIL, ARHGAP5, BRD4, ETV6, DUSP1, ADSS2, ADPRM, OR51F2, ASAP2, HNRNPH1, CLIC3, CKMT2, TADA2B, ZW10, SCNN1B, USF3, FAM161A, HPS3, DNAJC8, GNA11, NR1H2, ACOT13, TRPS1, RUNX2, MBNL2, PPP1CB, KIAA1217, ASXL1, KCNH8, ZFP36L1, ZHX1, CHD8, BMP4, MRTFA, MIA3, SENP7, NUDC, POP1, MBNL3, KRT14, SPEM3, SSBP1, ZNF786, RERE, MAP3K13, HYDIN, PTK2, EBF2, RSRC2, NACC1, SLC39A12, ZC3H6, NAA10, SPMIP8, TOMM40L, LRRC71, SRRM2, RO60, ATP8B1, CD47, MARCHF7, CSTB, TTF1, MAX, ME2, NTN4, PRPF8, USPL1, BNIP2, TAF3, TASOR2, TIGD7, YWHAB, RIPK3, SOX9, ZNF777, CLINT1, HTD2, ATOSA, LAX1, CSDE1, ELMO1, RPS3A, SAAL1, MIOS, EIF4EBP1, ZC3H13, BTBD7, DCAF5, MAIP1, BRD3, CFAP36, DYNLL1, WWC2, XIRP2, CRB1, EPHA3, SMYD5, MEGF11, BRD8, DDX24, WAPL, POC5, RNGTT, CCDC68, ZNF518A, MTMR10, TMEM232, MAP2K5, SACS, PRR14L, NKAIN2, CCND3, CREBL2, YTHDC1, GPR52, SLK, SPOPL, SIRT1, ITPKC, GSE1, NOL7, TAX1BP3, BAZ2A, ATR, SLC41A3, KIAA0753, DEFB1, ANKRD12, PPP1R18, GATA3, LYRM1, TNFRSF13C, CAPN1, TNK2, TCEAL8, SNX18, GFPT1, CREBBP, CRYBG1, FBXO38, GXYLT1, NUBPL, NCOA7, GUCY2F, CAMK1D, ARHGAP35, HYCC2, TBCB, ALMS1, PCMTD1, NSUN7, CFDP1, CEP350, IFT46, PTPRK, NSD3, TRAPPC12, CCDC14, ABCB8, SERTAD2, GCC2, BRWD1, NDUFV1, TMCC2, DTHD1, AP3M1, DNAI3, AR, LRRC31, WDR12, SERPINB8, SLC1A2, BCLAF1, RNF145, CNOT9, FAM3C, GRIA1, MPND, WWC1, NRDC, CSTF2T, PLSCR5, ITGA5, ATAD2B, MON1A, RIMKLB, IRGQ, GJC1, ARMC10, PAXBP1, MAPK1IP1L, OCIAD2, SEC31A, MPHOSPH8, RAB2A, STAT5B, MTMR1, CEBPZOS, USP54, ZSWIM6, MIGA2, PPM1A, SLC4A8, RPLP0, TESPA1, TCTN3, SHOC2, IQGAP2, NME7, DCUN1D3, DAAM1, IGSF9, LTN1, EED, MRTFB, UBR3, DDI1, ZBTB20, CAPRIN1, COBLL1, IGSF11, SFPQ, PBXIP1, PHC3, PAK2, DCAF6, SFT2D3, MYH14, EMX2, GALNT11, GPR160, NHERF1

Column: 12864_2021_7904_MOESM3_ESM.xlsx-up_Fts_vs_Fs-Unnamed_13
Caption: ≥ 2 and P < 0.00001 in Fts were identified (Fig. 2B, Table S2-1, **S2-2**)  Additional file 3: Table S2-2. Differentially methylated sites on mRNAs
Genes (65): CHUK, MPG, SMAD4, DDX3Y, ABCG2, KAT6B, INPPL1, CFDP1, UBA1, WNK1, WAPL, SGMS1, USP7, APTX, DYNLL1, GPANK1, PPP4R3B, NTNG2, CIRBP, MT-CYB, ZBED6, NABP2, SREBF2, CFAP36, PRMT9, PTK2, BCAR1, PRRC2C, BRD2, COPS5, CAMSAP2, PMEPA1, ATG4D, TNK2, NR1H2, RPSA, NCOA2, EIF4G1, CFAP97, CEP295, JADE2, GAD2, RAB29, TBCB, GSE1, AKAP10, ADSS2, DUSP1, PRRT2, PAXBP1, GFPT1, PTBP3, NADK2, RXFP1, CNPY3, TGFBR1, SON, TRIM55, ACLY, HMGN2, RAE1, LRRC75A, KMT2E, RAB1B, FOXO3

Column: 12864_2021_7904_MOESM3_ESM.xlsx-down_Fts_vs_Fs-Unnamed_7
Caption: ≥ 2 and P < 0.00001 in Fts were identified (Fig. 2B, Table S2-1, **S2-2**)  Additional file 3: Table S2-2. Differentially methylated sites on mRNAs
Genes (246): PCDHGB1, SLC7A6, POU6F2, MPIG6B, TFDP1, MAFF, ZNF217, HOXB8, PEX16, ANKRD34B, C2orf72, SLC4A2, DOCK10, CDYL2, IL16, ADAM10, TMEM200A, LANCL2, GNG10, DGKG, SCD5, SFXN4, MYD88, FNDC1, KIF5A, DPY19L3, NR4A2, RAB40B, NUDT15, PHF13, ZNF713, CDH17, FERMT3, ZNF789, KLHDC8A, LYSMD4, ZNF536, PRSS21, TAFA5, KRT7, CACNA1H, MAPK8IP2, DDT, NHEJ1, CEP97, GLOD5, RUNX3, GPR33, LY6E, TBC1D10A, ARSB, GPC1, PABPN1, MIER2, SBF2, SLC12A8, RIN3, PGBD5, ZNF292, NRCAM, MRPS9, UBOX5, CDH15, CA13, LIPK, RAB20, TOMM70, ECPAS, PRKD2, DAPK2, TMEM247, VXN, CMYA5, MYSM1, BRINP1, TPRN, APOB, HCK, FBXW4, MFN2, SLC38A7, NNT, HRH2, TRIM2, PLIN2, LRP3, PYCARD, ZAR1L, LRRC24, IL12B, ZMYM1, EP400, PRICKLE2, ZDBF2, FAM234B, DLGAP3, CPD, SUCNR1, CYP24A1, NFATC2, ITGA5, STK38, MRPL40, CNNM1, MNAT1, BICD1, SLC25A4, SLC7A6OS, GRM5, BMX, CILP, PTX4, KLHL5, GGT5, TAF5L, NPTXR, MPPED1, PLOD3, PLSCR3, FAM117A, LKAAEAR1, MCUR1, FBN3, GLS2, JAML, MLXIPL, SF3A3, KRT1, PSEN1, KIAA0930, SCLT1, MUS81, DCBLD1, BMP7, KIF1B, CCDC22, CACNG8, CPLX1, SAC3D1, CALY, FAM222A, CCDC85A, SLCO3A1, HAND1, MAMDC4, TMEM63A, GCFC2, ABLIM2, VPS29, STX18, ATP2B1, NQO1, MMP3, AP4E1, AGXT2, ADAM19, CLVS2, VPS51, PKNOX1, EPN2, ST8SIA1, RNF126, WDR6, CRMP1, ADD3, SSBP2, LRP11, SEMA5B, USP4, ZIC4, ZNF180, GIPC1, EPN3, MT1A, NFE2L3, CCDC126, SOX11, JAK3, NT5C2, PDYN, NHLH2, B4GALNT4, ACHE, CALB1, ADAMTS2, YTHDC1, SYNGR2, PLXDC1, TWNK, PRMT7, LPGAT1, ENG, GALNT10, CRTC2, LMO1, RARS2, DENND2C, EPB42, CDH2, SLC32A1, MATK, ZC3H6, SNCB, SELL, HS3ST3B1, CUL1, FBXL20, PHOX2B, PRSS35, CACNA1B, MEGF9, CNOT6L, SHISA7, ZNF624, PHB1, JAKMIP2, PRPF6, RTF1, FKBP3, ALPK2, CCDC59, SIPA1L1, ARMC10, VWF, ITGA3, MFAP5, CSF2RB, NAGK, KCTD13, MRAP2, VWA5B2, FRS3, AP1M1, TADA2B, TENT4B, LDB2, RBSN, BMP5, RNF34, ST3GAL6, KIAA0040, TRAK1, BMPR1B, LGI1, CHD1, GRK3

Column: 12864_2021_7904_MOESM3_ESM.xlsx-up_Fts1_vs_Fs1-Unnamed_7
Caption: ≥ 2 and P < 0.00001 in Fts were identified (Fig. 2B, Table S2-1, **S2-2**)  Additional file 3: Table S2-2. Differentially methylated sites on mRNAs
Genes (530): SREK1, NSD1, MGAT3, TBX2, ABI2, CHD7, NHSL3, SIN3A, FTL, FN1, ZFP36L1, DUT, SOCS4, HYAL1, RERE, FAM3C, ZNF652, CLTC, GSTA2, VPS52, DKKL1, DDX3X, PQBP1, SORD, SLTM, PDCD4, GOLPH3L, EDC3, GPN1, LUZP1, RNF19A, SUDS3, INTS6L, MED13L, NUCLEOLIN, CSE1L, AHCYL1, THRAP3, ZNF512B, PCM1, CDO1, BRD4, GATA3, WWC1, SHOC2, SFPQ, KRT2, CCDC14, PFN2, SP1, NUDT19, CLDND1, REV3L, PIK3R1, DCUN1D3, RPL7L1, ARID1B, NCOA4, PRM3, BOD1L1, SRBD1, PABPC1, SPRY2, TUBA1B, ZFHX3, KIAA1217, TRIM37, ARCN1, HNRNPU, SLAIN2, NOL8, EXOG, LRATD2, ACIN1, RBM33, PTBP3, BRD2, DMXL2, TBX3, CUL3, MAGI1, KIAA0753, WDR44, TLE5, MAP3K4, MTHFR, ELMO1, SLBP, CDYL, MATCAP2, SHCBP1L, VASH2, TSPAN6, HOOK2, NHLRC2, DICER1, THOC2, VTI1B, HIPK2, RESF1, CCSER2, MT-CO3, GPR17, SLFN14, TSSK4, MRPS28, BHLHA15, NRIP1, RPL32, MYO1B, EHBP1, PCMTD1, PNRC2, HSP90AA1, RPS3A, SPDYC, CAVIN1, SP3, CYP20A1, CEP350, UBXN1, MAST4, GFPT1, ABR, SMIM14, EIF3A, DDX24, YTHDC1, WAPL, SETD5, NR0B2, SLC35B2, CHD8, RPS11, FHAD1, PRPS2, NKTR, ZSWIM6, LCP1, HNRNPA2B1, RPL7, TADA2B, ASH1L, KMT5B, HMOX2, H2AJ, ZFYVE16, RAB1A, DHRS1, ZMYM2, KCNV1, BCCIP, ARL4A, IKZF2, ADD3, FBXL18, LRBA, ARID5B, ZNF513, CALM1, CDK2AP2, RPS6KA3, TENT5A, TPT1, TDRD9, VIRMA, THNSL1, GLTPD2, RPS4X, SPTY2D1, NLGN1, DACT3, DRGX, OGA, NPL, FOXM1, USF3, MT-CO1, DYNLT2, P4HB, YARS1, CCND3, OR2C1, METTL15, BCR, GORAB, GLIS3, MDC1, SHROOM3, SULT1C3, USP9X, SAMD4A, ANKRD28, LRFN2, MED13, MGA, RBMXL1, RPL18, CDV3, HDGF, RPS20, GIPC2, CSTB, OBI1, MUC15, NUCKS1, VCPIP1, ESCO1, TAF8, PJA2, ZBTB18, PRKCQ, NCOA1, ADAT1, DNAJB2, ITSN2, MIA3, TASOR, STOX2, CABS1, LIMA1, TNRC18, SERP1, STAT5B, MTUS1, BCLAF1, NFIX, DNTTIP2, PLEC, GON7, ATP5F1A, SPTBN1, H1-10, RPL6, PTK6, MDN1, TAX1BP1, HMGCS1, CFDP1, TMF1, KLF5, DCLRE1C, VEZF1, CYB5A, SRRM2, EHF, MYBBP1A, BRD3, HYPK, AFF2, BTG1, SAT1, TAF7, HMGN2, ANKRD11, BTAF1, ALMS1, ANKHD1, RPS5, EIF4G3, PAF1, SRPK2, RTL1, FHOD3, RPSA, SIPA1L3, SLC46A2, PHACTR4, ABL1, MTIF2, MICAL3, B4GAT1, CHD9, LARP1B, PTMA, COG1, BICD2, AASDHPPT, AFF1, EDDM3B, SETD3, RABGAP1L, FEM1B, ARID1A, BCL2A1, FOXO3, SRRM1, APTX, ATF7IP, S100PBP, MECOM, CREBBP, ACTG1, FAM120A, TMSB4X, BTG2, GRHL2, GOLGA4, MAIP1, ARIH2, NPEPPS, BRD10, MAPK8IP3, SPEN, INPPL1, AMOT, LATS1, SND1, TASP1, HUWE1, RSL1D1, HOXB6, NFIB, DCUN1D1, TMEM260, SSR2, PCDH1, FEM1C, SNTB1, LRRC71, CEP164, GATA2, ACRBP, PRKD3, ARHGEF2, KRT8, ZBTB38, CLIC6, ZC3H18, NOLC1, NAT9, MRTFB, TNRC6A, TXNIP, PNRC1, CLINT1, ZNF215, FAM32A, NTNG1, ZNF786, EP300, TSGA10, SECISBP2L, HELZ, NDUFB10, RPS26, NEMP1, MRPL18, TBC1D8, YTHDF3, ADNP, ANKRD66, CAMK2N1, ZNHIT2, PALS1, GNAS, FKBP5, HNRNPA1, BIRC3, JCAD, PRRC2B, ENTR1, SRSF4, SUCO, NCOA5, SATB1, DHX32, NDUFS1, PUS7, THUMPD2, PIGC, TBL1XR1, SPZ1, BNIP3L, ZNF217, NUFIP2, RPL27, PDZD9, CDH18, TNRC6B, TAB3, ARHGDIA, RBM12, CSDE1, RIOK3, CDK13, SF1, GNAI2, OR1G1, RPL8, CCDC186, CHCHD6, RRAGA, SOX9, NIN, FLOT1, TRIR, SMC3, GGH, NPTN, SLC25A6, TTF1, TCF12, KAT6B, PSD3, PRPF6, TRIP12, EXD1, SLK, HNRNPM, RALBP1, NUMA1, PBXIP1, ANKRD53, EPG5, RNF146, METTL21A, RPL36AL, PHIP, SMAP1, GK2, MAPK6, SMAD5, SSRP1, ZKSCAN1, MSRA, RPLP2, PANK3, SON, KANSL1L, ZNFX1, VEPH1, TLCD1, YBX3, FAM107A, SF3B2, NF2, RPL24, LONP1, LNX2, MIOS, DAAM1, SMARCC2, CEP170B, GLA, SMG6, NHSL1, FAF1, ERCC6, TOB2, ANKRD17, MT-CO2, RAI1, HNMT, CCDC182, SAV1, LDOC1, BRWD1, VCP, GSG1, PCF11, ZNF148, HIF1A, ETF1, OXR1, BAZ2B, MT-ND1, MORF4L2, RPLP0, PAIP2, TPM3, FASN, SETD1B, MSH6, TULP4, RAD54L2, FAM193A, SRSF6, RPS17, DSP, RBM6, ARHGAP35, CASC3, ARHGAP5, EZR, KLHL24, RBM47, ANKRD12, ZC3H11A, MYH9, NHERF1, ELOA, PATJ, FOXRED1, GSPT1, MACF1, USP40, PPP2R5D, UBTF, SH3BP4, DIPK1A, TNRC6C, RB1CC1, GOLGA5, NFIA, AFF4, RPAP2, H1-7, CDC14B, PARG, NUDT9, ELF5, TNP2, CEBPG, SERBP1, DENND2B, SUGP1, RPL17-C18orf32, SMC1A, SYNRG, CALR, PDE4A, RAB27A, RREB1, RASIP1, RPL10A, BBX, COPA, CHD6, EEF2

Column: 12864_2021_7904_MOESM3_ESM.xlsx-up_Fts1_vs_Fs1-Unnamed_13
Caption: ≥ 2 and P < 0.00001 in Fts were identified (Fig. 2B, Table S2-1, **S2-2**)  Additional file 3: Table S2-2. Differentially methylated sites on mRNAs
Genes (34): RAB1B, MB21D2, GFPT1, LIMA1, SAT1, TUBA1A, CFDP1, KAT6B, ZBTB18, RTL1, ZBED6, TPT1, HMGN2, SRSF6, ARHGEF2, KRT2, APTX, WAPL, ACTB, SOCS6, RPSA, PBRM1, RPS4X, PTBP3, BOD1L1, SON, TMSB4X, BRD2, INPPL1, MAGI1, FOXO3, NTNG2, NR0B2, SRSF4

Column: 12864_2021_7904_MOESM3_ESM.xlsx-down_Fts1_vs_Fs1-Unnamed_7
Caption: ≥ 2 and P < 0.00001 in Fts were identified (Fig. 2B, Table S2-1, **S2-2**)  Additional file 3: Table S2-2. Differentially methylated sites on mRNAs
Genes (132): SHISA7, NNT, MAPK8IP2, GABRA3, CNRIP1, RNF39, GRK3, CCN1, TASOR2, KRT3, SCRN1, MUS81, CINP, TMEM52B, HEG1, OR6V1, GDPD5, EPN3, MATN2, OTOG, ARSI, LAMP2, CACNG7, BAG1, LMNB1, GIT1, TTBK1, RAD52, LTBP4, ID1, MBOAT7, DNAH17, GNG3, ZNF770, FHIP1B, PLA2G4B, PXYLP1, ACTG1, HOXB13, DCK, TAGAP, NUDT15, CNOT6L, FIBCD1, GLI3, PNKP, VPS9D1, SDCBP2, SHROOM1, GRB14, CDH22, LAX1, CFAP46, SAMHD1, AGAP3, CRAMP1, APEH, GNG10, IRF3, TPBG, MYCBP2, CHGA, SSBP2, ACOT12, TMEM38A, LSP1, ACHE, METTL21C, USP5, WNT9A, CLIC6, MLLT6, CACNA1B, IFT140, ANO5, ACSL3, RAB40B, ADAM10, EMC9, FOXE3, ESF1, FOXA3, ULK2, BRD1, MRAS, PABPN1, NOTCH3, ICAM2, POLR2H, EHBP1, DISP1, ADAMTS20, ZAP70, GABRA2, MPPED1, OGFOD2, PLPPR1, CACNG8, LRRC23, EHBP1L1, SLC35H1, SELENOI, PKMYT1, PRICKLE2, B4GALNT4, TRIM3, NELFB, ABCB7, MRGBP, ANTXR1, TWNK, CHRNB2, CUL1, ELP5, YBX2, FAM117A, SSC5D, LMO1, STRN4, CMKLR1, CD37, MOB3A, TMEM182, RASIP1, GABBR1, GIPC1, TENT4B, ZSWIM9, CTSC, MRC2, SNX12, KRT1
